Paper: PMC8319996
Source: Rummagene, which extracts columns of genes from supplementary tables. Genes are given as human symbols even where the study used another organism, and not in the table's order.

Column: Table_1.XLSX-Genes_up_in_adult_human-Gene
Caption: during clusterProfiler analysis. clusterProfiler (v3.18.1) was also used to generate the cnetplots provided in **Supplemental Material**  Click here for additional data file
Genes (187): ECRG4, PPP1R1B, HOATZ, DNAAF1, C22orf15, CFAP73, DIAPH3, EFCAB10, MYLK3, CFAP299, EFEMP1, GMPR, FRMPD2, TEKT1, ECM2, WDR86, FBXO15, PIERCE2, CIMAP3, DRC12, KCNJ16, SPAG8, SPAG1, C11orf97, SGMS2, CFAP276, CETN2, CRIP1, CAPS, PIERCE1, HSPB8, CFAP43, NUP62CL, TRIL, PALMD, FOXJ1, RARRES2, MORN5, EFHC2, SAXO4, KLHDC9, VIM, TUBA4B, EMX2, ENKUR, CFAP300, ANKRD66, AK7, FANK1, FABP7, ZMYND10, NNAT, CFAP96, ENTPD2, S100A10, TMEM232, DNALI1, BBOF1, CCDC170, MT1F, CTXN1, CSRP2, SPATA17, CALY, DYNLT2B, MT1E, BBOX1, SPEF1, CFAP77, EXPH5, CIBAR2, CIMIP6, NTS, C8orf34, CDHR4, CFAP126, AKAP14, CP, CD24, TUSC3, DNAH9, CCDC33, TSTD1, CCDC146, IL13RA2, FAM216B, CIMAP1B, PGAM2, DYNLT5, EFHC1, SPATA18, GPR162, DNAH12, ZBBX, CCDC78, RSPH1, CAPSL, FHL1, CD36, AK1, DNAJC25, C20orf96, CFAP90, PPP1R42, STOML3, ARMC3, TEX26, SLC47A2, DYNLRB2, DNAAF6, DRC11, DRC3, MGST1, CCNA1, AMBP, OSCP1, CFAP144, FOLR1, SPA17, MT1X, BMPR1B, GJA1, DPCD, SYBU, AKR1C3, KITLG, DRC1, FAM81B, BAIAP3, PIH1D2, DAW1, B9D1, MORN2, LIAT1, MT1G, TMEM47, DNAAF4, CDS1, C7orf57, NEBL, WDR38, CFAP53, PPM1J, CFAP52, DNAAF3, SPAG6, TUBB2B, MLF1, NME5, SLC14A1, PNMA2, SPMIP6, CLXN, DRC2, DMKN, DRC9, NR2F1, SLC39A12, ODAD1, ROPN1L, IRX3, MNS1, MAPK15, DNAI4, CCDC39, GABRG1, PPIL6, CCDC74B, EPHX2, LRRIQ1, RSPH9, FBLN1, CIMIP2B, DYDC2, DDAH1, FBXO2, MAOB, ID4, TSNAXIP1, AQP4, ANXA2, ANXA1, ODAD4, CFAP157, C6orf118, TSPAN6, ZNF487
